Paper: PMC4833872
Source: Rummagene, which extracts columns of genes from supplementary tables. Genes are given as human symbols even where the study used another organism, and not in the table's order.

Column: onc2015261x2.xls-Sheet3-High
Caption: Click here for additional data file
Genes (1080): ABHD12B, ABHD3, ABRA, ACAP1, ACAT2, ACP4, ACTN4, ACTR3, ACY1, ADAMTSL4, ADAR, ADGRE1, ADGRF3, ADRA1A, ADSS2, AFF1, AGBL5, AHI1, AIF1, AKAP13, AKR1A1, ALDH4A1, ALDOA, AMD1, ANAPC1, ANAPC5, ANAPC7, ANGPT1, ANKRA2, ANKRD13C, ANP32A, ANTXR2, AP4M1, APC2, APH1A, APLP2, APOA2, APOL1, APP, APRT, AQP10, ARF3, ARF4, ARHGAP15, ARHGAP30, ARHGDIB, ARHGEF2, ARHGEF6, ARID1A, ARL6IP1, ARL6IP4, ARL6IP5, ARL8A, ARPC2, ARPC3, ARPP19, ARRB2, ATF2, ATF7, ATG16L1, ATP2A3, ATP2B4, ATP5F1A, ATP5F1E, ATP5MC2, ATP5MC3, ATP5MK, ATP5PF, ATP6V0A2, ATP6V1G3, ATXN2L, AUP1, B3GALT4, B3GAT3, B4GALNT2, BCDIN3D, BCL2L1, BCL2L11, BCL2L14, BCL9, BCLAF1, BGLAP, BIN1, BIN2, BIRC2, BIRC6, BMP8A, BRAF, BRD1, BSG, BTF3, BTK, BUB3, BZW2, C18orf32, C19orf33, C1QBP, CA14, CACNB1, CACNG3, CALCRL, CALM1, CALML5, CAMK1D, CAMKK2, CAP1, CAPN12, CAPZA1, CARD8, CASP12, CASP4, CCDC107, CCDC88A, CCNI, CCR7, CCT5, CCT8, CD164, CD33, CD34, CD40LG, CD46, CD68, CD79A, CD93, CDC123, CDC42, CDC42SE1, CDC42SE2, CDK16, CDK6, CDKN3, CDNF, CDT1, CEL, CELF2, CENPT, CEP350, CEP76, CEP95, CERKL, CERS2, CFLAR, CGGBP1, CHD1L, CHD2, CHD5, CHEK1, CHRM1, CHRNA2, CHRNB2, CHST11, CHST12, CHSY1, CHTOP, CIAO1, CIB3, CILP2, CLIC6, CLINT1, CLTC, CMBL, CNIH1, CNST, COL12A1, COLEC11, COPB1, COPS5, COQ10B, COQ5, CORO1A, CORO2B, CORT, COTL1, COX20, COX4I1, COX4I2, COX5A, COX7A2, COX7C, CPE, CPM, CPNE1, CPNE7, CPXM1, CRHR2, CSDE1, CSE1L, CSF1R, CSF2RB, CSF3R, CSKMT, CSNK1D, CTNNB1, CTNND1, CTR9, CTRC, CTSC, CUL1, CUL4A, CYTL1, CZIB, DAZAP2, DCDC2B, DCP2, DDAH2, DDC, DDIT3, DDX1, DDX18, DDX3X, DDX5, DDX55, DDX6, DEGS2, DENND2B, DENND4C, DHODH, DHX9, DIAPH1, DIPK1A, DIPK1B, DISC1, DNAJB8, DNER, DOCK2, DOCK3, DOHH, DPYSL2, DRAM1, DUSP2, DUSP3, DYNC1H1, DYNLL1, DYRK1B, EARS2, EBF4, ECSCR, EDARADD, EDC4, EDEM3, EEF1A1, EEF1D, EFHD2, EI24, EIF1, EIF2S3, EIF3B, EIF3C, EIF3E, EIF3F, EIF3G, EIF3I, EIF3K, EIF3L, EIF4A1, EIF4B, EIF4G2, EIF4H, ELAPOR1, ELAVL3, ELF1, ELFN2, ELOA, ELOVL3, EMC4, EMC8, EMG1, EMILIN1, EN2, EP300, EPB41L1, EPHX1, EPRS1, EPS15, ERCC6L, ERGIC2, ERN1, ERP27, ERRFI1, ETAA1, ETV6, EVL, EXOC6, EYA4, EZH2, FADS1, FADS2, FADS3, FAM180A, FAM209A, FAM219B, FAR2, FAXDC2, FBL, FBXO10, FBXO3, FBXO40, FBXW11, FCER1G, FCGR1A, FCGR2A, FDPS, FEN1, FERMT3, FGFBP2, FGFR1OP2, FKBP11, FKBP1A, FKBP1B, FLI1, FLT4, FNBP1, FNDC1, FNTB, FOXI1, FRAS1, FRMD4A, FRMD8, FSCN1, FSTL3, FUT5, FYB1, GABPA, GAL, GAL3ST4, GALM, GANAB, GAST, GATA2, GATA6, GATD3, GCNA, GDPD5, GET3, GFI1B, GFM2, GGCX, GIMAP4, GIMAP6, GK2, GLRX2, GLRX5, GLUL, GMFG, GNA15, GNAI2, GNB1, GOLPH3, GOLT1A, GPBAR1, GPBP1L1, GPC5, GPR155, GPR174, GPR26, GPR39, GPX1, GRB10, GRB2, GRK2, GRK5, GRTP1, GSN, GTF3C5, GTF3C6, GTSF1, GYPC, H1-1, H1-2, H1-4, H1-5, H2AC12, H2AC15, H2AC17, H2AC18, H2AC20, H2AC21, H2AC6, H2AZ2, H2BC12, H2BC13, H2BC14, H2BC15, H2BC17, H2BC18, H2BC21, H2BC3, H2BC5, H3-3B, H3C1, H3C11, H3C12, H3C13, H3C14, H3C2, H3C3, H4C1, H4C11, H4C12, H4C13, H4C14, H4C2, H4C3, H4C4, H4C5, H4C6, H4C8, H4C9, HADHA, HADHB, HAX1, HCLS1, HCN2, HCST, HEATR1, HECTD4, HELQ, HHEX, HIPK3, HMGA2, HNRNPA1L2, HNRNPA2B1, HNRNPD, HNRNPH1, HNRNPM, HNRNPU, HNRNPUL1, HSD17B11, HSD17B13, HSH2D, HSP90AA1, HSPA6, HSPB1, HSPB9, HSPD1, HVCN1, IARS1, ICOSLG, IDI1, IDI2, IFI35, IGF2BP1, IGF2BP2, IGFBP2, IGFBP7, IL15, IL1A, IL1B, IMPDH2, INHBB, INPP4B, INPP5D, INSIG1, INSIG2, INSL5, IPO7, IRF2BP2, ISM2, ITGA4, ITGA5, ITGB2, ITM2A, ITPRID2, JAK1, JMJD1C, JOSD1, KCNAB1, KCNC2, KCNJ1, KCTD11, KCTD4, KDR, KHDRBS1, KHK, KIAA1549L, KIF26B, KIT, KLHL25, KLK1, KPNB1, KRABD2, KRTCAP2, L3MBTL1, LACTB, LAMC1, LAMP1, LAMTOR1, LAMTOR5, LAP3, LAPTM5, LARP1, LARS1, LASP1, LAT2, LAX1, LCN10, LCP2, LDHA, LDHC, LEFTY2, LGALS1, LGALS8, LIAS, LILRB3, LIN9, LIX1L, LMO2, LMOD3, LOXL3, LRFN1, LRRC4, LRRC51, LRRK1, LRRN2, LRSAM1, LSM11, LY6E, LY6H, LY75, LYN, LYPD6, LYSMD1, M6PR, MACF1, MACROH2A1, MAGOH, MAP1B, MAP3K12, MAPK1, MAPK13, MAPK14, MAPKAPK3, MAT2A, MATK, MATN1, MATR3, MAVS, MAX, MBTD1, MCL1, MCM4, MCMDC2, MDH1, MDM2, MDM4, MEAK7, MED11, MED28, MEF2C, MEIS1, METTL21C, MFNG, MGAT2, MIA2, MIB1, MICALL1, MKI67, MLC1, MLLT11, MMADHC, MOBP, MON2, MOV10, MRFAP1, MRPL1, MRPL3, MRPS15, MRPS18C, MRPS21, MRPS27, MRPS33, MSMO1, MSN, MSX1, MTF2, MTHFD2, MTPN, MTR, MTREX, MTSS1, MYB, MYC, MYCN, MYH9, MYO3B, MYO5A, MYOC, N4BP2L1, N4BP2L2, NACA, NADK, NAGS, NAPRT, NASP, NCF4, NCSTN, NDUFA11, NDUFA12, NDUFA13, NDUFAB1, NDUFAF3, NDUFB3, NDUFB5, NDUFB9, NDUFS2, NDUFS5, NEK7, NET1, NFAT5, NFE2L3, NFIC, NFKBIA, NFKBID, NKRF, NKX2-4, NLRP6, NMB, NMD3, NME1-NME2, NNMT, NOL12, NOLC1, NOP10, NPIPB7, NPM3, NPR3, NQO1, NR2E1, NRAS, NRBF2, NSA2, NSUN4, NT5DC2, NTNG1, NUDT16, NUDT3, NUDT5, NUP210L, NUP88, NUTM1, NYX, OGA, OGT, OPA3, OR2C3, OR2G2, OR9Q1, OSTC, OXA1L, P2RX1, P2RX2, P2RY1, PABPC1, PABPC1L, PABPC4, PABPN1, PADI6, PAFAH1B2, PAIP2, PANK2, PARK7, PARP1, PARP2, PBLD, PCBP2, PCDHGC5, PCNA, PCYOX1, PDCD11, PDE12, PDE3B, PDE7B, PDGFB, PDK2, PDS5A, PDZD2, PEX19, PGD, PHB2, PHC1, PHKG1, PIGO, PITPNM2, PITX1, PLEKHG6, PLPP1, PLXDC1, PMF1, PNN, POGLUT2, POGZ, POLE, POLR2B, PPAN-P2RY11, PPEF2, PPIA, PPIB, PPM1F, PPP1CA, PPP1CC, PPP1R15B, PPP1R1C, PPP1R9B, PPP4C, PPP4R3B, PPP6R1, PPP6R3, PPT1, PRAM1, PRDX5, PRG3, PRG4, PRICKLE4, PRKAA1, PRKCB, PRKCSH, PROM1, PRPF19, PRPF3, PRRC2A, PRRC2C, PSEN1, PSIP1, PSMA1, PSMA6, PSMB4, PSMC3, PSMD13, PSTPIP2, PTDSS1, PTGES3, PTK2, PTK2B, PTP4A2, PTPN6, PTPN7, PTPRC, PTPRCAP, PTPRE, PTRH2, PTTG1IP, PYGL, QPRT, QRICH1, QTMAN, RAB10, RAB27B, RAB38, RAB5C, RAB8A, RAC2, RALB, RAPGEF6, RASA1, RASGEF1B, RAVER2, RAX2, RBM25, RBM34, RBM48, RBM5, RBM6, RBX1, RCC2, REX1BD, RFC2, RGMA, RGS10, RGS18, RGS21, RHD, RICTOR, RNASE10, RNF213, RNF216, RPGRIP1, RPL11, RPL12, RPL13, RPL18, RPL19, RPL22, RPL24, RPL26, RPL27, RPL27A, RPL28, RPL29, RPL3, RPL31, RPL34, RPL36, RPL36AL, RPL37, RPL37A, RPL38, RPL5, RPL6, RPL9, RPS10, RPS12, RPS15, RPS15A, RPS19, RPS20, RPS21, RPS27, RPS27L, RPS3, RPS3A, RPS4X, RPS5, RPS6, RPS6KA1, RPS6KB2, RPS9, RPSA, RRAS2, RSL24D1, RSPO2, RTF2, RUFY1, RUNX1, RUSC1, RXFP4, RYR2, S100A12, S100A16, S100A2, S100A9, S100P, S1PR4, SASH3, SCAND1, SCARB1, SCCPDH, SCGB3A1, SCYL1, SDC2, SDCBP2, SEC11A, SEC61A2, SEMA3B, SERINC3, SETDB1, SF3B6, SFT2D2, SGIP1, SH3D19, SH3RF2, SIDT2, SKAP2, SLC10A1, SLC12A6, SLC16A3, SLC16A4, SLC25A15, SLC25A19, SLC25A2, SLC25A5, SLC26A11, SLC2A9, SLC30A10, SLC38A1, SLC38A2, SLC39A11, SLC39A13, SLC3A2, SLC41A2, SLC43A3, SLC44A2, SLC45A4, SLC4A5, SLC7A7, SLX1B, SMARCE1, SMIM29, SMYD3, SNAPC3, SNAPC5, SNAPIN, SND1, SNRNP200, SNRNP70, SNRPB, SNRPD1, SNRPE, SNRPG, SNU13, SNX10, SNX22, SNX3, SNX31, SOD2, SOST, SOX13, SOX9, SP5, SPAG4, SPHK2, SPINT2, SPIRE1, SPN, SPOCD1, SPTBN1, SPTLC1, SPTLC2, SPTSSB, SREBF2, SRP9, SRSF1, SRSF11, SRSF5, SRSF6, SRSF7, SRSF9, SSBP1, SSH3, SSR3, SSTR3, ST14, STAB1, STARD3NL, STARD7, STAT3, STAT5A, STAU1, STING1, STK10, STOM, STT3A, STXBP5, SUGT1, SUMF2, SUMO3, SUPT16H, SUPT4H1, SVOPL, SYF2, SYN1, TADA3, TAF7, TAS2R3, TBC1D10C, TBC1D8, TBK1, TBKBP1, TBX19, TCF4, TCF7L1, TCP1, TEX2, TFIP11, TFPI, TFRC, TGFB1, TGIF1, TGM6, TGOLN2, THBD, TIMM8A, TIMP1, TIPE2, TLN1, TM7SF3, TMBIM4, TMBIM6, TMCC3, TMED2, TMED5, TMEM101, TMEM123, TMEM161B, TMEM167B, TMEM230, TMEM234, TMEM39B, TMEM86B, TMOD4, TMSB10, TNFRSF13C, TNFRSF1A, TNS2, TOGARAM2, TOMM20, TOMM22, TOMM5, TOR1AIP1, TPM2, TPM3, TPM4, TPR, TPST2, TPT1, TRA2B, TRARG1, TREH, TRIM24, TRIM46, TRIP12, TRMT112, TRPT1, TSEN15, TSNAX, TSPAN13, TSPOAP1, TSSK1B, TST, TTC27, TTC3, TTC39A, TTC7B, TTLL3, TTLL8, TTPAL, TTYH2, TUB, TUBB1, TUFM, TXLNA, TXNIP, UAP1, UBA1, UBA52, UBC, UBE2A, UBE2K, UBE2V2, UBR4, UCHL5, UGP2, UHMK1, ULK4, UQCRH, USF1, USO1, USP13, USP15, USP16, USP20, USP21, USP49, USP6NL, VASP, VAV1, VAV3, VEZF1, VPS26C, VPS52, VPS72, VSIG4, WASHC3, WDR1, WDR43, WIPF1, WNT4, WTAP, XPOT, XRCC6, XRN2, YWHAB, YWHAE, YWHAG, ZBTB11, ZBTB16, ZBTB18, ZC3H11A, ZDHHC9, ZFP14, ZFX, ZNF143, ZNF337, ZNF565, ZNF584, ZNF648, ZNF654, ZP1, ZSWIM9, ZWILCH

Column: onc2015261x2.xls-Sheet3-Medium_high
Caption: Click here for additional data file
Genes (2166): A2M, AATF, ABCB1, ABCB10, ABCC1, ABCC12, ABCC3, ABCC4, ABCC6, ABHD17B, ABHD2, ABI3BP, ABR, ABT1, ABTB2, ACADM, ACADS, ACAP1, ACAT1, ACAT2, ACBD3, ACBD6, ACOT12, ACRBP, ACSL5, ACTA1, ACTC1, ACTL6A, ACTN1, ADAM17, ADAM20, ADAM22, ADAMTS3, ADD1, ADD3, ADGB, ADGRE2, ADGRG6, ADH5, ADI1, ADIPOQ, ADIPOR2, ADK, ADORA2A, ADPGK, ADSL, AFF1, AFMID, AGAP2, AGBL5, AGK, AHNAK2, AHRR, AHSG, AKAP12, AKAP13, AKIRIN1, AKNA, AKT3, ALDH16A1, ALDH4A1, ALDH9A1, ALG3, ALG5, ALG8, ALKAL1, ALOX15, ALPK1, AMMECR1, AMPD1, AMPD3, ANAPC1, ANK1, ANK2, ANKH, ANKLE1, ANKRD46, ANP32E, ANTXR2, ANXA11, AOAH, AP1M1, AP1S3, AP2B1, AP3M1, AP3S1, AP5M1, APBB3, API5, APMAP, APOC2, APOE, APPL2, AQP6, AQP7, ARAP1, ARFGAP2, ARFGAP3, ARFIP1, ARFIP2, ARG1, ARHGAP18, ARHGAP25, ARHGAP35, ARHGAP45, ARHGEF1, ARHGEF26, ARHGEF3, ARHGEF7, ARID1A, ARID3B, ARID5A, ARK2C, ARL1, ARL14EP, ARL2, ARL9, ARLN, ARMC8, ARPC1A, ARPC1B, ARPC3, ARPC5L, ARRB1, ART3, ARV1, ASAP1, ASB13, ASH2L, ASMTL, ASNS, ASPH, ASXL1, ATAD1, ATF1, ATF6, ATF7IP, ATG16L1, ATG16L2, ATG4D, ATG7, ATIC, ATP11A, ATP1B1, ATP6V0A1, ATP8A1, ATPSCKMT, ATRAID, ATRN, ATXN2, ATXN2L, ATXN7, AURKA, AVL9, AVPR1B, AXIN1, B3GALNT2, B3GALT2, B3GNT2, B3GNT8, B9D2, BABAM1, BACC1, BAG2, BAG4, BAMBI, BARHL2, BAZ2A, BAZ2B, BBC3, BBLN, BBS10, BBS4, BCAR1, BCAR3, BCL2, BCL2L11, BCL2L13, BCL2L14, BCL6B, BCORL1, BCR, BEST1, BET1, BGLAP, BHLHE23, BHLHE40, BID, BIN1, BIN3, BIRC5, BIRC7, BLOC1S6, BLTP3A, BLZF1, BMP10, BOD1L1, BPNT2, BPTF, BRD1, BRIX1, BROX, BRPF1, BRWD1, BSCL2, BSG, BTAF1, BTBD2, BYSL, C17orf78, C1QL3, C1QTNF9, C3orf38, C8orf76, CA10, CAB39, CACNA1B, CACNA1E, CACUL1, CACYBP, CAD, CALHM2, CALN1, CAMK4, CAPN2, CAPNS1, CAPZB, CARHSP1, CARS1, CASC3, CASP10, CASP8, CASS4, CATSPERE, CAV2, CAVIN1, CAVIN2, CBR4, CCAR2, CCDC39, CCDC59, CCDC6, CCDC62, CCDC88A, CCM2, CCNA2, CCNC, CCND3, CCNE2, CCNH, CCNL1, CCNT1, CCNY, CCPG1, CCR4, CD27, CD3D, CD3G, CD48, CD53, CD80, CD82, CD99, CDC16, CDC25C, CDC27, CDC42, CDC5L, CDCA4, CDH6, CDK11B, CDK14, CDK17, CDKAL1, CDKL1, CDKN1A, CDKN2AIP, CDKN2D, CDS2, CEBPD, CELF1, CELF3, CEMIP2, CENPC, CENPL, CENPU, CEP192, CEP68, CEP95, CERCAM, CERS2, CERS6, CES2, CFAP20, CFAP298, CFDP1, CFLAR, CFP, CHAC2, CHAF1B, CHD2, CHD5, CHD8, CHD9, CHMP1A, CHMP2A, CHMP4A, CHRM3, CHRNA9, CHST2, CHST7, CHTF8, CIAO2B, CLCN2, CLCN3, CLCNKB, CLDN15, CLK2, CLNS1A, CLPTM1, CLVS1, CLXN, CMIP, CNOT11, CNTRL, COA1, COA6, COCH, COG8, COIL, COL7A1, COL8A2, COL9A2, COMMD1, COMMD7, COP1, COPA, COPB1, COPB2, COPS2, COPS3, COPS4, COQ2, COQ6, CORO1C, CORO6, COX16, COX20, COX5B, COX6C, COX7A1, CPE, CPEB3, CPLX1, CPN1, CPNE1, CPNE5, CPSF3, CPT1A, CRBN, CREBZF, CRIPT, CRISPLD2, CRK, CRLF3, CRTAM, CRTC2, CSDE1, CSE1L, CSF3, CST7, CSTF1, CSTF2T, CTAG2, CTBP1, CTDSPL, CTNND1, CTR9, CTRL, CTSD, CTSH, CTSL, CUL5, CUX1, CXXC5, CYB5R4, CYBC1, CYCS, CYREN, CYTH4, DAGLB, DAPK1, DAZAP2, DBF4, DBN1, DCAF11, DCAF16, DCAF6, DCAF8, DCHS2, DCT, DCTN1, DCTN5, DCTPP1, DDAH2, DDC, DDHD2, DDN, DDX19B, DDX46, DDX55, DEF6, DEGS1, DENR, DGKE, DGLUCY, DGUOK, DHDH, DHPS, DHRS12, DHRS7, DHTKD1, DHX16, DHX36, DHX8, DIO1, DIO3, DIP2B, DIPK1B, DIPK2A, DIPK2B, DIRAS1, DISC1, DISP1, DKK3, DLAT, DLC1, DLGAP2, DLST, DMAC2, DMRTA2, DMTF1, DNAAF4, DNAH17, DNAJA4, DNAJB11, DNAJB14, DNAJB6, DNAJC19, DNAJC21, DNAJC5, DNAJC9, DNASE1, DND1, DNM1, DNM1L, DNM2, DNM3, DNTTIP2, DOCK1, DOCK5, DOCK8, DOK3, DOK4, DPEP1, DPH5, DPM3, DPY30, DR1, DRAP1, DRG1, DROSHA, DSC3, DTNBP1, DUSP10, DUSP11, DUSP7, DYM, EAPP, EARS2, ECD, ECE2, ECHDC1, ECHS1, ECI1, EDEM3, EDIL3, EFHD1, EFNB1, EFTUD2, EGR1, EHHADH, EHMT1, EIF1AD, EIF1B, EIF2B1, EIF3G, EIF3J, EIF4A3, EIF4E2, EIF4ENIF1, EIF4G1, EIF4G2, EIF5, EIF5B, ELF2, ELF4, ELFN2, ELK3, ELK4, ELMO1, ELMO3, ELOA2, ELOVL2, ELP3, ELP6, EMC1, EMC3, EMCN, EME1, EMG1, EMILIN1, EMILIN2, ENO3, ENTPD3, ENTREP3, EPHA1, EPHA2, EPHA3, ERAL1, ERBB3, ERBIN, ERC2, ERCC5, ERG, ERGIC1, ERGIC3, ERLIN1, ERLIN2, ESAM, ESYT2, ETF1, ETFDH, ETHE1, ETS2, ETV4, EVA1B, EVA1C, EXOC3, EXOC8, EXOSC3, EXOSC5, EXOSC9, F11R, F2RL2, FAF1, FAF2, FAHD2B, FAM120B, FAM162A, FAM163A, FAM171A1, FAM174A, FAM20B, FAM32A, FAN1, FANCI, FANCL, FANCM, FAR1, FASTKD4, FBXL20, FBXL4, FBXO10, FBXO22, FBXO4, FBXW11, FBXW8, FCGR2A, FCHSD2, FDXR, FEM1B, FEM1C, FER1L5, FERD3L, FGF18, FGF8, FGFBP2, FGFR2, FHDC1, FHL2, FHL3, FHOD3, FIGNL1, FKBP1A, FKBP9, FLAD1, FLCN, FLOT1, FLOT2, FLRT1, FLT1, FMN2, FMNL1, FN1, FNBP1L, FNDC1, FNDC7, FNTA, FNTB, FOCAD, FOXJ3, FOXN2, FOXN3, FOXO1, FOXP1, FRG1, FRMD4A, FRMD6, FRYL, FSCN1, FSD1L, FTH1, FTSJ3, FUOM, FUS, FUT5, FXR1, FZD1, GAA, GAB3, GABPA, GABPB1, GAD1, GADD45GIP1, GADL1, GAK, GAL3ST1, GALNT1, GALNT17, GALNT2, GAMT, GAPVD1, GATAD2A, GATAD2B, GATC, GATD3, GBGT1, GCN1, GCNT3, GDAP2, GDI2, GDNF, GEMIN4, GFM1, GFM2, GFRA4, GGACT, GGN, GHDC, GHRL, GHSR, GIGYF1, GIMAP1, GIMAP5, GIT2, GJC2, GJD4, GK2, GK5, GLCCI1, GLG1, GLIPR1, GLIPR2, GLIS1, GLS, GLT8D2, GMPR2, GNA14, GNAI3, GNAQ, GNAT2, GNB2, GNB4, GNG11, GNG3, GNG5, GNPAT, GNRH1, GNS, GOLGA1, GOLGB1, GOLIM4, GOLT1A, GON4L, GORASP2, GOSR2, GP9, GPAA1, GPATCH4, GPBP1L1, GPN1, GPN3, GPNMB, GPR160, GPR161, GPR18, GPR183, GPR22, GPR52, GPR68, GPR75, GPSM2, GRAMD1A, GRB10, GRHPR, GRIN2C, GRK7, GRM2, GRPEL2, GRSF1, GSDMC, GSPT1, GSR, GSTO1, GSTO2, GTF2A1, GTF2A2, GTF2B, GTF2E2, GTF2F1, GTF2H1, GTF2H3, GTF3C3, GTF3C6, GTPBP1, GTPBP4, GUCA2A, GUK1, GYPC, H2AC18, H2AX, H3-3B, H3C14, HACD3, HACD4, HAP1, HAPLN1, HARS1, HAS3, HAUS1, HBP1, HCAR2, HCLS1, HCN2, HCN4, HDAC2, HDAC7, HDC, HDHD2, HDHD5, HECW2, HELB, HERC2, HERC3, HERC4, HES1, HEXB, HIGD1B, HINT3, HIRA, HK2, HKDC1, HLX, HM13, HMBOX1, HMGA2, HMGN4, HNRNPA3, HNRNPH1, HNRNPUL1, HOPX, HPF1, HRH4, HS6ST1, HSD17B12, HSD17B13, HSPA13, HSPB9, HSPD1, HSPE1, HTRA4, IAH1, ICA1, ICOSLG, ID1, IDH3B, IDI2, IFFO1, IFNA5, IFNGR1, IFT25, IFT38, IGF2, IGF2BP2, IGFBP4, IGSF6, IK, IKBKE, IKZF1, IL15, IL17RA, IL20RB, IL22RA2, IL23A, IL6R, ILF2, ILRUN, ING2, ING4, INPP5B, INPP5F, INSL3, INTS13, INTS14, INTS3, INTS6, INTS8, IPO11, IPO9, IQGAP2, IQSEC1, IRAK3, IRF5, ISY1, ITGA11, ITGA5, ITGA6, ITGAM, ITGAX, ITGB6, ITLN2, ITM2C, ITPR1, ITPR2, IVNS1ABP, JADE1, JAK3, JARID2, JPT1, JUND, JUP, KANK1, KAT6A, KAT6B, KATNA1, KCNAB2, KCNJ13, KCNJ15, KCNMB2, KCNN3, KCNQ4, KCNS1, KCNV2, KCTD11, KCTD20, KDM3A, KDM3B, KDM4A, KDM4B, KDM6A, KDM8, KEAP1, KIAA0232, KIAA0319, KIAA0319L, KIAA1549, KIF13B, KL, KLF13, KLF14, KLHDC2, KLHL12, KLHL25, KLHL6, KLHL9, KLLN, KLRG1, KMT2A, KMT5A, KNTC1, KPNA1, KPNA2, KRR1, KRTAP5-6, LALBA, LAMA2, LAMTOR3, LARP7, LAT2, LATS1, LATS2, LCN10, LCORL, LCT, LDHA, LDHAL6A, LDLRAD4, LENEP, LEO1, LEP, LEPROTL1, LGALS3, LGALS9B, LGR4, LGR5, LGTN, LHFPL2, LHFPL4, LHX4, LIMD1, LIMD2, LIMS1, LIN7C, LIPT1, LMAN2, LMBRD1, LMNB2, LNX1, LONP1, LOXHD1, LPAR6, LPCAT1, LPCAT3, LPIN2, LRIF1, LRP4, LRP5, LRP6, LRRC47, LRRC59, LRRC8B, LRRC8C, LRRC8D, LRTM2, LRWD1, LSG1, LSM1, LSM3, LSM4, LST1, LTBR, LUC7L3, LVRN, LXN, LY6G6C, LYG2, LYN, LYPD3, LYRM4, LYSMD1, MAK, MAK16, MAMDC4, MAN1A2, MAN2C1, MANBA, MAP3K14, MAP3K3, MAP4K2, MAP4K5, MAP6, MAPK13, MAPK14, MAPK8IP3, MAPKAP1, MAPKBP1, MARCKS, MARK3, MASP2, MAST4, MATK, MAVS, MAX, MBOAT4, MBP, MCF2L, MCF2L2, MCM5, MCM6, MCMBP, MCTP2, MCUB, MDP1, MEAF6, MED1, MED23, MED28, MED4, MED6, MEF2B, MEMO1, METAP1, METTL13, METTL18, METTL25B, METTL3, METTL5, MFAP1, MFN1, MGA, MGAT1, MGAT2, MGAT4A, MGAT5, MGST3, MIDEAS, MILR1, MIMS2, MINDY2, MIS18BP1, MITD1, MKLN1, MKNK2, MKRN1, MKRN2, MKX, MLEC, MME, MMP14, MMP15, MMP23B, MOB3A, MORC3, MORF4L1, MOXD1, MPG, MPHOSPH10, MPL, MPLKIP, MPPED2, MR1, MRAP2, MRM3, MRPL10, MRPL21, MRPL23, MRPL24, MRPL27, MRPL28, MRPL30, MRPL40, MRPL44, MRPL47, MRPL48, MRPL57, MRPL9, MRPS14, MRPS15, MRPS22, MRPS23, MRPS31, MRPS35, MRRF, MRTO4, MSI2, MSMO1, MSTO1, MTCH1, MTF1, MTF2, MTFR1L, MTHFD1L, MTIF2, MTM1, MTMR1, MTMR10, MTMR14, MXD1, MXD3, MXI1, MYBBP1A, MYBPC3, MYC, MYH3, MYH9, MYO18A, MYO1F, MYO1G, MYO3B, MYO6, MYO9B, MYT1L, N4BP2L1, N4BP2L2, NAA30, NAAA, NABP1, NACA, NACAD, NADK, NAE1, NAGLU, NAIP, NANOGP8, NAP1L4, NAP1L5, NASP, NAT10, NAT9, NAV1, NAXE, NBEAL2, NBN, NBPF1, NBPF12, NCALD, NCAM1, NCAPG, NCAPG2, NCBP2, NCF2, NCK1, NCK2, NCOA2, NCOA3, NCOA7, NCR3, NDC1, NDUFA11, NDUFA2, NDUFAB1, NDUFAF8, NDUFB7, NDUFC1, NDUFC2, NDUFS5, NDUFS7, NDUFV1, NECAP2, NEDD8, NEFH, NEIL1, NEK6, NEMF, NEUROG2, NFAT5, NFE2L2, NFKB1, NFKBIA, NFKBIZ, NFX1, NFYA, NFYC, NGDN, NGRN, NHERF1, NHLH1, NIBAN1, NIP7, NIT2, NKPD1, NKX3-2, NLK, NLRC3, NLRP6, NME7, NME9, NMT2, NOAZFP, NOC2L, NOCT, NOG, NOL11, NOL7, NOL9, NOP14, NOP2, NOP56, NOSIP, NOSTRIN, NOTCH1, NPAS1, NPAT, NPFFR2, NPM3, NPRL3, NPS, NPTN, NQO1, NRAS, NRDC, NRDE2, NRG4, NRXN2, NSMCE1, NSMCE2, NSUN2, NT5C, NT5DC4, NT5E, NTAN1, NTMT1, NTN1, NTNG2, NUB1, NUCB1, NUDT13, NUDT15, NUDT4, NUDT8, NUDT9, NUF2, NUMB, NUP107, NUP133, NUP155, NUP210, NUP210L, NUP42, NUP54, NXF1, NXPE3, NXPH3, OARD1, OCA2, OCIAD1, OCIAD2, OGFOD3, OGFRL1, OLFML2B, OPA1, OPRD1, OPRL1, OR13F1, OR2Y1, OR52B4, ORAI1, ORAI3, ORM2, OS9, OSBPL3, OSBPL7, OSBPL8, OSBPL9, OSCP1, OSGIN2, OSTF1, OTOR, OTUB1, OTUD7A, OXCT1, P2RY8, P4HA1, PAAF1, PABPN1, PACSIN2, PAFAH1B2, PAIP2B, PALLD, PALM2AKAP2, PAN3, PANK2, PANK3, PAPLN, PAPSS2, PAQR6, PAQR7, PARD6B, PARP12, PARVB, PARVG, PASK, PAX8, PAXBP1, PBX2, PBXIP1, PCCA, PCCB, PCID2, PCK2, PCNX4, PCSK5, PCTP, PCYOX1L, PCYT1A, PDAP1, PDCD10, PDCD11, PDCD6, PDE2A, PDE4A, PDE4B, PDE9A, PDF, PDHB, PDK1, PDLIM7, PDS5A, PDS5B, PECAM1, PELP1, PENK, PES1, PEX19, PFDN6, PFKFB3, PGBD5, PGM2, PGS1, PHACTR1, PHB2, PHF20, PHKB, PHLPP1, PHOSPHO2, PHPT1, PI16, PI4K2B, PIAS2, PIGB, PIGF, PIGV, PIH1D1, PIK3C2B, PIKFYVE, PILRB, PIP4K2A, PIP4K2B, PISD, PKN1, PKN2, PLA2G12B, PLAC9, PLCG1, PLCG2, PLCH1, PLCL2, PLEKHA2, PLEKHG5, PLEKHO1, PLK1, PLPBP, PLPP5, PLRG1, PMF1, PMVK, PNKD, PNMA1, PNOC, POFUT4, POGK, POGZ, POLDIP3, POLE4, POLG, POLG2, POLR1A, POLR1C, POLR1E, POLR1F, POLR2A, POLR2C, POLR2E, POLR2H, POLR2J, POLR2J3, POMK, POMP, POU3F2, PPAN-P2RY11, PPARD, PPFIA2, PPIAL4A, PPIAL4G, PPID, PPIF, PPIG, PPIL1, PPIL4, PPP1CA, PPP1R11, PPP1R15B, PPP1R18, PPP1R8, PPP2R5E, PPP3CA, PPP4C, PPP6C, PPP6R3, PPWD1, PRC1, PRCC, PRDM4, PRELID1, PRG3, PRIM1, PRIMPOL, PRKAG1, PRKCQ, PRKG1, PRLHR, PROKR2, PROM1, PROZ, PRPF18, PRPF3, PRPF38A, PRPF38B, PRPF6, PRPSAP2, PRR14L, PRR18, PRR7, PRRT3, PSD2, PSD4, PSMA1, PSMA6, PSMB1, PSMB3, PSMB4, PSMB7, PSMC1, PSMC5, PSMC6, PSMD13, PSMD2, PSMD3, PSMD6, PSMD8, PSME4, PSMG1, PSPN, PTGER1, PTGS1, PTH1R, PTH2R, PTHLH, PTPA, PTPMT1, PTPN1, PTPN22, PTPN23, PTPN6, PUF60, PUM3, PURB, PVRIG, PWP1, PXK, PXN, PYCARD, PYROXD1, RAB11FIP2, RAB14, RAB18, RAB19, RAB1A, RAB24, RAB32, RAB35, RAB37, RAB42, RAB43, RAB4A, RAB5C, RABAC1, RABGGTB, RABIF, RABL2A, RAC1, RACGAP1, RAD23A, RAD54B, RAD54L, RAD54L2, RAD9A, RAF1, RALGDS, RANBP2, RANBP9, RAPGEFL1, RARS1, RARS2, RASA1, RASA3, RASA4, RASD2, RASGRP2, RASGRP4, RASL10B, RASSF1, RASSF2, RASSF3, RASSF5, RAVER1, RB1, RB1CC1, RBL2, RBM28, RBM34, RBM5, RBM6, RBM8A, RBMS1, RBMS2, RCN3, RCOR1, RCOR3, RDH10, RECK, RECQL, REEP2, RELA, RERE, REV1, RFC2, RFC3, RFXANK, RGL2, RGMA, RGPD1, RGS10, RGS19, RGS2, RGS20, RHBDL3, RHBG, RHEB, RHEX, RHOG, RHOH, RHOQ, RHOT1, RILPL2, RIMS1, RIMS2, RIT1, RLBP1, RLIM, RMND1, RNF103, RNF113B, RNF130, RNF139, RNF141, RNF146, RNF149, RNF19A, RNF216, RNF220, RNF44, RNF7, RNLS, RNPEP, RNPS1, RPA2, RPF1, RPF2, RPH3AL, RPL22L1, RPL28, RPL29, RPL36, RPL36AL, RPLP0, RPP40, RPRML, RPS27A, RPS6KL1, RREB1, RRM1, RRM2B, RRN3, RSBN1, RSBN1L, RSF1, RSL1D1, RSPH10B, RSU1, RTF2, RUFY1, RUFY3, RUNX2, RUNX3, RUVBL1, RXFP4, SAAL1, SACM1L, SAE1, SAG, SAMD11, SAMSN1, SAP18, SAR1A, SART1, SASS6, SBDS, SCAI, SCAMP1, SCAMP2, SCAMP3, SCAND1, SCAP, SCD5, SCFD1, SCFD2, SCLT1, SCLY, SCN1B, SCNM1, SCO1, SCRIB, SCYL3, SDAD1, SDCBP2, SDCCAG8, SDHAF2, SDHC, SDR42E1, SEC13, SEC16A, SEC22B, SEC24B, SEC24C, SEC24D, SEC31A, SEC61A1, SEC61A2, SEC62, SEL1L, SELENOH, SELPLG, SEMA7A, SENP2, SENP5, SENP6, SEPHS2, SERHL2, SERINC4, SERPINE2, SERPINE3, SERPING1, SERPINH1, SERPINI1, SETD1A, SETD2, SETDB1, SETX, SF1, SF3A1, SF3A3, SF3B4, SFT2D1, SFT2D2, SFT2D3, SGIP1, SGPP1, SH2B2, SH2B3, SH2D2A, SH3BP2, SH3GLB1, SHC4, SHISA3, SHISA4, SHISA5, SIAH3, SIDT2, SIKE1, SIPA1, SIPA1L2, SIRT1, SKA3, SKIC8, SLA2, SLAMF1, SLC10A2, SLC10A5, SLC16A10, SLC16A2, SLC16A9, SLC19A2, SLC1A4, SLC20A1, SLC22A17, SLC23A2, SLC25A30, SLC25A32, SLC25A46, SLC27A3, SLC29A4, SLC2A3, SLC30A3, SLC30A7, SLC30A9, SLC34A2, SLC35A1, SLC35A4, SLC35E3, SLC35F5, SLC37A1, SLC38A10, SLC39A3, SLC39A4, SLC39A6, SLC43A1, SLC43A3, SLC44A1, SLC45A1, SLC46A3, SLC48A1, SLC4A5, SLC50A1, SLC51A, SLC5A6, SLC60A1, SLC66A1, SLC66A2, SLC6A13, SLC6A20, SLC6A3, SLC6A6, SLC71A1, SLC75A1, SLC7A14, SLC7A3, SLC9A3, SLC9A7, SLCO2B1, SLTM, SMAD5, SMAD7, SMAD9, SMARCAD1, SMARCD2, SMC2, SMC3, SMG5, SMG7, SMN1, SMN2, SMURF2, SMYD3, SNAPIN, SNED1, SNF8, SNRNP27, SNRPB2, SNRPC, SNX12, SNX14, SNX15, SNX27, SNX6, SOCS4, SOD2, SOX18, SOX21, SOX4, SP100, SP5, SPACA7, SPAG4, SPAG6, SPAG7, SPARCL1, SPATA13, SPDEF, SPECC1, SPECC1L, SPG11, SPI1, SPIN3, SPINK2, SPNS2, SPON1, SPON2, SPOP, SPRED3, SPTSSA, SQLE, SQOR, SREK1, SRI, SRRT, SRSF9, SRY, SS18, SSB, SSBP2, SSH2, SSPN, SSR1, ST3GAL2, ST3GAL3, ST3GAL5, ST6GAL1, ST8SIA4, ST8SIA5, ST8SIA6, STAG1, STAP1, STAR, STARD8, STAT1, STAT2, STAT3, STAT5B, STAU1, STAU2, STK17A, STK24, STK38, STK4, STK40, STON1-GTF2A1L, STON2, STRADA, STX6, STX7, STX8, STXBP3, STYX, SUCLG1, SUGCT, SULF2, SUN2, SUPT16H, SUPV3L1, SUSD1, SUV39H1, SV2A, SYCP2L, SYF2, SYN1, SYNJ1, SYNJ2BP, SYT11, SYT7, TAC1, TACC1, TADA2B, TAF10, TAF11, TAF12, TAF5L, TAF8, TAPT1, TARBP1, TARDBP, TARS2, TAS2R1, TATDN1, TBC1D1, TBC1D10A, TBC1D14, TBC1D15, TBC1D23, TBC1D31, TBC1D5, TBC1D7, TBC1D9B, TBCE, TBK1, TBX6, TBXAS1, TCEA1, TCF23, TCHP, TCTN2, TDG, TDP2, TDRD10, TDRP, TECR, TEF, TERB1, TES, TESC, TESMIN, TET3, TEX2, TEX264, TEX29, TFB2M, TFDP2, TFG, TGDS, TGFB1, TGFBR2, TGIF2, THEMIS2, THOC5, THSD1, THUMPD3, TIAL1, TICAM2, TIE1, TIMM10, TIMM10B, TIMM13, TIMM17A, TIMM22, TIMM8B, TIMMDC1, TIPARP, TIPRL, TKTL2, TLE4, TLK1, TLL2, TLR2, TM7SF2, TM9SF3, TMBIM1, TMBIM4, TMC6, TMCO1, TMED1, TMED5, TMEM119, TMEM120B, TMEM126A, TMEM131L, TMEM140, TMEM14B, TMEM150A, TMEM163, TMEM164, TMEM167A, TMEM170A, TMEM171, TMEM179B, TMEM216, TMEM223, TMEM230, TMEM243, TMEM248, TMEM255B, TMEM33, TMEM44, TMEM53, TMEM60, TMEM68, TMOD3, TMPRSS11B, TMX1, TMX3, TNFRSF10C, TNFRSF10D, TNFRSF18, TNFRSF4, TNFSF10, TNFSF12-TNFSF13, TNFSF18, TNFSF4, TNPO1, TNPO3, TNR, TNRC18, TNRC6B, TNRC6C, TNS4, TOB2, TOMM20, TOMM40, TOP1, TOR1AIP2, TOR3A, TOX4, TP53BP2, TPD52L2, TPGS2, TPH1, TPH2, TPM3, TPRKB, TPT1, TPTE2, TRAF3, TRAF5, TRAM1, TRAP1, TRAPPC12, TRAPPC3, TRAPPC6A, TREX1, TRIAP1, TRIB1, TRIM23, TRIM25, TRIM28, TRIM67, TRIO, TRMT10B, TRMT1L, TRMT9B, TRNAU1AP, TRNT1, TRPC7, TSEN15, TSG101, TSLP, TSNAX, TSPAN18, TSSK3, TSSK4, TSSK6, TTC12, TTC14, TTC17, TTC36, TTC8, TTI1, TTI2, TUBA3C, TUBB, TUBD1, TUBGCP3, TUFM, TUSC2, TUT4, TVP23B, TXN, TXN2, TXNDC15, TXNL4A, TYSND1, U2SURP, UAP1, UBA6, UBA7, UBASH3B, UBE2D2, UBE2F, UBE2K, UBE2N, UBE2V2, UBE2Z, UBQLN2, UBR4, UCHL5, UCK2, UFSP1, UGCG, UGGT1, UGP2, UHMK1, UHRF1, ULK3, UNC13D, UNC45A, UNC50, UNK, UPF3A, UPK3BL1, UQCRC1, UQCRH, URM1, USE1, USP10, USP33, USP39, USP45, USP47, USP53, USP7, UTP18, UTP20, UTP3, VCL, VGLL4, VILL, VIM, VIRMA, VKORC1L1, VMP1, VPS13B, VPS28, VPS29, VPS36, VPS53, VPS54, VPS8, VRK2, VSIG2, VSTM2L, VTA1, WAC, WAS, WASHC4, WASHC5, WDFY1, WDFY2, WDR33, WDR36, WDR49, WDR55, WDR83, WDSUB1, WEE2, WNK4, WNT4, WTAP, XG, XPO4, XPR1, XYLT1, YARS2, YIPF3, YPEL4, YTHDC1, YTHDF2, YWHAE, ZAR1, ZBTB10, ZBTB2, ZBTB35, ZBTB37, ZBTB8A, ZC3H12A, ZC3H12D, ZC3H13, ZC3HAV1, ZCCHC4, ZCCHC7, ZDHHC20, ZDHHC6, ZFAND1, ZFC3H1, ZFHX2, ZFP36L1, ZMAT3, ZMIZ1, ZMPSTE24, ZMYM4, ZMYND19, ZNF141, ZNF236, ZNF24, ZNF254, ZNF3, ZNF30, ZNF326, ZNF333, ZNF385A, ZNF410, ZNF414, ZNF451, ZNF480, ZNF512, ZNF521, ZNF587, ZNF655, ZNF704, ZNF766, ZNF774, ZNF792, ZNF92, ZPLD1, ZSCAN21, ZSCAN25, ZYX, ZZZ3
